Paper: PMC11987922
Source: Rummagene, which extracts columns of genes from supplementary tables. Genes are given as human symbols even where the study used another organism, and not in the table's order.

Column: cells-14-00516.nxml-Table_2-Antigen
Genes (5): GAL, NOS1, TFF2, SMIM20, GRHL3
